Paper: PMC13512872
Gene lists read by software from the paper's tables and supplementary files (Rummagene). Names were converted to human gene symbols, whatever the organism studied; row order is not kept.

Column: v1.xml-Table_A1-Gen
Genes (26): ABCC4 ADRB2 BDNF CAT COL11A1 COL8A2 CYP1B1 CYP46A1 EDNRA GSTP1 LOXL1 MMP9 MTHFR MUTYH MYOC NOS3 OGG1 OPA1 OPTN PDIA5 SIX6 SOD2 TLR4 TP53 WDR36 XRCC1

Column: v1.xml-Table_2-Gene
Genes (5): CYP1B1 LOXL1 NOS3 SIX6 SOD2
